Source: Rummagene, which extracts columns of genes from supplementary tables. Genes are given as human symbols even where the study used another organism, and not in the table's order.

Genes (12): PRKD1, NEDD4, HLA-G, PDIA2, THBS1, PPP2CB, GRIN1, H2AZ2, AP2A2, MACROH2A2, HLA-DRB5, SDC3
Column: srep33310.nxml--Gene
Caption: revealed 12 genes containing a DML that were associated with a curated HIV interaction (**Table 3**)  Monocytes DML: VirusMINT Human Immunodeficiency Virus 1AP2A2GRIN1H2AFVH2AFY2HLA-DRB5HLA-GNEDD4PDIA2PPP2CBPRKD1SDC3THBS1

Genes (470): PRDM2, INSYN2B, SLC35F4, AP2A2, CABP2, XKR4, ANO9, FCGBP, B4GALNT4, RHCG, ZNF385B, BAHCC1, MID1, COL4A1, SACK1F, IL12RB1, SLC25A16, GLT1D1, DGKQ, TUBGCP5, BIRC7, GOLGA3, KCNS3, UCN, KRT80, PCDH8, RGMA, PRKD1, DDAH2, DCDC2, GPM6A, WNK4, TSPAN9, RPTOR, PGAM2, DRD3, PTPRR, CFAP61, JAKMIP3, CASP3, PRSS50, DENND2B, NDNF, HOXA5, PTHLH, GPALPP1, MYO7A, PLD3, MUC21, NTNG1, S1PR1, ZNF831, IMPG1, PHACTR3, SIGLEC15, GSTT4, PLPP4, ATP2B2, OSCP1, CA10, PTPRQ, HTR2C, MTUS2, SHANK2, MRPS12, FGF2, NDUFA12, MSLN, FRMD4A, CARD11, SPACA7, UCKL1, P4HA3, NPAS3, SYT3, EBF3, ZBTB7C, ADGRA1, CREB5, MDGA1, LDHAL6A, CHST4, POMC, LIAT1, ATE1, TGIF2LX, HNRNPF, DLK1, PCDHGA2, GNG12, LGALS13, DRAXIN, CLDN23, GPC4, MOG, EIF3E, H2AZ2, HLA-DRB5, PCDHB8, MXRA8, RSL1D1, SPATA18, CPLX2, CHMP4B, CCDC14, ZNF582, HCN2, SUN5, PLEKHN1, MYO5B, DSC3, LHX8, RASGRF2, FAM234A, AXIN2, NPR2, TMEM132C, WTIP, PCDHB1, IGSF9B, SPATA31E1, MAL2, ZAP70, DMD, CYP26B1, NR5A1, GPR83, LHPP, PPP2CB, PACS2, GIPC2, CD2AP, IGFL1, ARHGDIG, PCP4, ST6GALNAC2, KIAA1210, RHOJ, ARSB, ASCL2, CASZ1, SH2B2, C3orf62, PIEZO1, ELMOD1, ZXDA, ARX, MYH11, ALPG, FEZF2, NCKAP5, OPRM1, SEMA5A, TRIM24, MYT1L, HLA-G, ERGIC2, DIO2, MED12L, WDR33, MRM3, KRT19, OR2AG1, SCT, FAM162B, COPS4, ZNF423, CACNB2, NKAIN3, PDE4B, ANO1, HSD17B2, PCSK2, ADAMTS16, IFI44, SLC43A2, CLPSL1, ADIRF, BMERB1, TACC2, H2AJ, MYORG, CRTAC1, ASAP3, AFAP1, PCDHGB1, CYP7B1, ROR2, NKAIN4, SFTA2, KLHL28, SLC6A18, CLIC3, PRRT1, TFAP2B, NEDD4, TSPYL2, DRD4, PSG4, CADM1, GH2, GMDS, SDK1, SHISA7, MTNR1B, MAP3K5, PCDHB7, ZFP57, RADIL, NEIL3, ZSCAN1, NDRG4, HMGCLL1, PIWIL1, CSPP1, CERS4, PNPLA2, CRY2, HFE, HOXC9, ACP6, GABRG2, SUPT3H, DPPA4, CELF2, LYPD6, PHLDB1, AGAP1, TENT5D, CXCL12, VWA5B2, ARHGEF10, EGFR, GHSR, RBFOX1, SACK1A, LRPAP1, CARMIL1, ATCAY, NOS1, DCC, CADPS, RBFOX3, PCDHA1, ANKK1, CELF4, HAVCR1, SEC14L1, KBTBD11, TBC1D3C, LTB4R, PCDHA6, CFAP65, PPIAL4A, ADAMTS17, KLHL34, COL23A1, CHL1, ACTN3, LHX9, SLITRK3, SDC3, GPR4, APCDD1L, REX1BD, NR2F2, ALK, ANKS1B, SNRPF, ABCA13, ARPC2, POU2AF1, GSDMD, GSTM5, SORCS2, YOD1, GTPBP8, CSRNP1, EPHA4, NDUFA10, SLC6A20, YBX2, GLRA1, JPH3, CNRIP1, WSCD2, IL17C, TBPL2, MYO3B, PRSS55, MICB, INPP5A, TIMP4, GDAP1, CCDC152, APC2, CBLN2, DGKG, SRPK2, KLK4, DOCK4, NECAB2, LMCD1, PC, PMF1, EPHA10, PLD6, CELSR3, TMEM266, GDF6, LRRC27, THOC7, CNGB1, L1CAM, ZNF385D, IGLL1, MYL5, GRIN1, RASGEF1C, SLC22A3, PCDHB15, MLXIPL, AQP5, GRM6, WT1, HS3ST3A1, TPO, SYNE2, NINJ2, TP53I13, PDPN, CRIP2, NR4A2, RCAN1, NOTO, RBPJL, COL5A2, ITGA8, LRATD1, KASH5, TEX26, PLCXD3, OCA2, FBLN7, STC1, COX18, DNAJC17, PTPRN2, NMBR, OR2B11, OPCML, CYFIP1, ADAMTS8, CAPN8, NAV2, THBS1, CACNG6, RASSF1, TENM4, IGLON5, PLCD3, RSPO1, THSD7B, RB1, RAI1, GSTM1, AKAP6, BAK1, ISLR2, KCNF1, BCAR3, SPACA1, PAX7, TGM7, TGFBR1, TTC23L, ZFYVE28, HS3ST3B1, TRPS1, ZIC3, TANC1, HOXD10, ANKFN1, SYNPR, ADARB2, KLB, NIPAL2, PTPRD, TNFSF9, LOC391322, NDUFC2, WDR45B, JPH1, KCNIP4, PTGR3, TTYH1, ELSPBP1, PCCA, SYT10, ARK2C, OXGR1, MACROH2A2, DNAJC5, GLIS1, RPH3A, B4GALNT2, ODAD3, GRM8, ENPP6, KSR2, GPC6, MMEL1, AIMP1, PRDM15, MUCL3, TNXB, COL9A1, UBFD1, TRIM31, BDNF, TAF7L, CCNP, KIF26B, GALNT9, SCARA5, ALPI, CRISP2, PKP3, KRT36, COL4A2, TPH2, CRISPLD2, MSX1, PLA2G7, DPP10, GSTT1, KATNAL2, DSCAML1, GNA12, ASB18, IFT52, STRADA, TGFBR3, CDH13, IL7, MIXL1, ABT1, SHOX2, KRT3, LTBP4, ATP9B, LIG4, COIL, PDIA2, OR1B1, LRRC43, ZIC2, CACNA1E, IRF8, ZNF7, CAMK1, OLFM3, ZFP92, HTR5A, DAPK3, CSMD1, RPH3AL, HMGXB3, CIZ1, PCDHGA4
Column: srep33310-s2.xls-Sheet1-UCSC_RefGene_Name
Caption: Supplementary Dataset 2

Genes (315): INPP5A, DLK1, MSX1, B4GALNT4, ZXDA, ZFP57, IFI44, ATP9B, OCA2, PLCXD3, CLIC3, MDGA1, NOS1, GRM8, SDC3, HSD17B2, WSCD2, DSCAML1, SFTA2, RSPO1, MYO5B, KIAA1210, POU2AF1, PTPRQ, EPHA4, NKAIN3, XKR4, LYPD6, GPR83, TMEM132C, EPHA10, C3orf62, ALK, FEZF2, DRAXIN, WNK4, ADAMTS8, DDAH2, CHMP4B, LOC391322, YBX2, CHL1, SNRPF, GIPC2, IMPG1, IGFL1, MTNR1B, KIF26B, HTR2C, KRT3, COL4A1, RPH3AL, SEMA5A, ROR2, TBPL2, CNGB1, TTC23L, NINJ2, EBF3, JPH3, ACP6, GDF6, SACK1F, PCSK2, CARMIL1, CAPN8, ASCL2, HLA-DRB5, MAP3K5, FAM234A, CSRNP1, TNFSF9, FCGBP, DMD, CPLX2, PRSS55, YOD1, RBPJL, GPC6, TGFBR3, APCDD1L, NECAB2, S1PR1, ARK2C, SCARA5, TRPS1, SLC6A18, HS3ST3A1, DPP10, PKP3, CASZ1, PNPLA2, THBS1, MAL2, IL12RB1, BCAR3, MYT1L, NDNF, PCDHB15, IL7, PIEZO1, COX18, TNXB, CACNA1E, NIPAL2, CLDN23, ARHGEF10, ANKFN1, MACROH2A2, KRT19, IL17C, DCC, KCNF1, DAPK3, AP2A2, KBTBD11, OXGR1, TGIF2LX, OPCML, SYNPR, KRT36, CDH13, ZFP92, COL4A2, RADIL, IGLON5, PCDHB8, CSMD1, DENND2B, CRISPLD2, NMBR, PLD6, RASGRF2, OR2B11, TEX26, ITGA8, NOTO, LHX8, ABCA13, IRF8, SORCS2, SCT, PTGR3, SPATA18, TGM7, GPR4, DCDC2, ALPG, RB1, THSD7B, SHISA7, ZNF582, RBFOX3, GMDS, HFE, ADGRA1, NDUFA10, EIF3E, PMF1, UCN, MMEL1, PLPP4, ANKK1, PRRT1, OLFM3, PCDHB1, AKAP6, RAI1, GALNT9, ASB18, KLB, ODAD3, SHANK2, ZNF7, DGKQ, JAKMIP3, CRTAC1, THOC7, CD2AP, MICB, FRMD4A, GPC4, GNG12, DOCK4, TP53I13, TBC1D3C, COL23A1, NR4A2, CARD11, ADAMTS16, SPACA1, P4HA3, SLC25A16, ADAMTS17, CERS4, NPR2, SLC22A3, GSTM5, KSR2, SLC35F4, ZFYVE28, ZNF423, WDR45B, OR1B1, ZNF831, SIGLEC15, MUCL3, KCNS3, LRRC43, PDIA2, NDUFA12, MYORG, FGF2, ANO9, MIXL1, HOXD10, SPATA31E1, TMEM266, ADARB2, IGSF9B, DPPA4, CYFIP1, NAV2, COL5A2, GSTT1, CYP26B1, GLIS1, GLT1D1, NEIL3, DRD4, SYT10, LRATD1, ABT1, CFAP61, CYP7B1, TSPYL2, RSL1D1, GSDMD, COPS4, HOXC9, GHSR, AXIN2, HLA-G, CBLN2, PRKD1, PIWIL1, NKAIN4, MYL5, PRSS50, IFT52, MUC21, CREB5, SUN5, CLPSL1, GRM6, ZIC3, RASGEF1C, FAM162B, ZIC2, ENPP6, LIAT1, PGAM2, NR5A1, ZSCAN1, AQP5, HCN2, WTIP, PLCD3, NR2F2, CCNP, ALPI, OR2AG1, KLK4, GSTT4, STC1, ATCAY, CAMK1, ACTN3, KATNAL2, ZNF385D, ZAP70, COIL, PHACTR3, ZBTB7C, TPH2, BAK1, TFAP2B, RHCG, ERGIC2, LRPAP1, ELSPBP1, CRIP2, CCDC14, ST6GALNAC2, SLC43A2, CELSR3, DNAJC5, SLITRK3, BAHCC1, HTR5A, LMCD1, APC2, CCDC152, PCP4, TENM4, ARX, GOLGA3, TRIM31, MXRA8, SH2B2, JPH1, HOXA5, GNA12, PRDM2, NDUFC2
Column: srep33310-s1.xls-Sheet1-Unnamed_42
Caption: Supplementary Dataset 1

Paper: PMC5024304
